Paper: PMC11233389 (part 2 of 9)
Gene lists read by software from the paper's tables and supplementary files (Rummagene). Names were converted to human gene symbols, whatever the organism studied; row order is not kept.

Column: 12031_2024_2236_MOESM10_ESM.xlsx-common_ave_AD3-geneName
Genes (1982): FANCL, FAR2, RAB2A, HIF1A, CHL1, CDK14, ANO4, SLC30A6, RPH3A, ELMOD3, SORCS1, CYFIP2, BMAL2, DIS3L2, RBFOX1, PCNT, PIK3C3, BUD23, CNTNAP5, ELP2, YWHAE, YARS1, CWF19L1, NOLC1, KAT6A, CCDC146, RELL1, PTPRK, TMTC2, SMAP1, CERS6, EFCAB13, FNDC3B, ETFA, CDK19, LMBR1, ODR4, WDR37, SYN3, SPIDR, PARM1, ARPP21, LRWD1, TASP1, RFX8, CAMLG, PRKAA1, TMF1, MSH2, FBXL2, RPRD1A, GKAP1, FAT1, STRN, SUPT20H, RIC8B, ADAM32, FCSK, HPS5, SRFBP1, ARMC2, AASS, MLF1, YAF2, COG6, ZNF577, TXNL1, SKAP2, CSMD3, ZFYVE9, PLPBP, TSPAN7, MEMO1, RTN4, MORC3, ARHGEF7, TMOD3, ARNT2, RIPK1, BCKDHB, LRRC7, TUBGCP5, CCT2, SLF1, ARHGAP10, RAD23B, PPFIA2, PCLO, LIFR, ZDHHC15, NDUFS1, CEP43, TMEM138, SMARCA5, NAA25, TNPO1, SMC3, CAPZA1, COG1, TRHDE, PLPP1, RHBDL3, ESCO1, SLC37A3, QDPR, C2CD5, PRPSAP2, PLCL1, MLLT3, NLK, PTCD2, ARID4A, VPS13A, TRAPPC6B, NFASC, BRF1, SPON1, R3HDM1, DNAJC1, AFF2, CEP112, NUP88, FAM120A, ZFPM2, INO80D, SIRT5, ATP6V1A, NAV3, EIF3H, CNTN6, PPP4R1, ARMCX5-GPRASP2, KMT2E, PEAK1, TRIP11, HBP1, HERC1, ITIH5, FBXO9, LRP2, ZC3H14, WWC3, PSMD5, ZDHHC4, RNF19B, PHC3, N4BP2L2, TIA1, FGD4, ELK4, TMEM245, ABCA10, MAPK10, RNF180, PRKDC, ATXN7, NME7, PLCL2, SLC23A2, ZNF124, REPS1, TBC1D31, PIP4K2A, ATF2, KATNAL2, PEX5L, PDE4D, SLC12A6, KLHDC1, ZC3H6, GOLPH3, SLF2, UHRF2, CPEB3, MAPK8, SIK3, CEP290, GAS7, ERC1, UBE2G1, IBTK, HERC4, ST3GAL5, TMEM67, RLF, KCNH1, GRK3, ATG4C, FOCAD, ECD, PSD3, GABRA2, KIF20B, SNTG1, DDX6, EPS15, ERCC6, CDKL5, FRYL, DYNC2I1, RNF115, LRP1B, VPS13C, UBXN7, TOMM70, GPATCH2L, N4BP1, UBE3D, HIPK3, ACACB, PITPNB, ANKRD13C, TYW1B, PHF14, PCMTD1, MIMS1, BKGD, RNASEH2B, PTP4A2, KCTD1, PALS2, CHD2, NADK2, ARHGAP5, CACNB2, SLMAP, STXBP5L, SLC25A16, WDFY3, PAK3, FASTKD1, FNIP2, IDS, GDAP2, NEK11, STK39, SMARCC1, SLC41A2, GCN1, PCCA, HOOK3, RAPGEF6, TMCC1, G3BP1, SYT1, UNC13C, FGF14, NSD1, TUT7, PPA2, SOX13, ERMARD, DOCK5, OSBPL10, NMD3, ADPGK, MTCH2, SLC38A6, CDH19, PLEKHM3, TXNL4B, CARF, AFDN, NALCN, MMP16, LSM14A, PPP1R21, NCAN, PAPOLA, ATP6V1H, NEDD4L, ZC3H12B, PWWP2A, HTR4, GALNTL6, RAB6A, DCTN6, RPRD1B, ATP8A2, CACNB4, TMPO, TULP4, FHIT, UBE2D2, HDAC4, FGF12, SRP72, GLIS2, RNF217, SYNJ2, ARHGAP35, KDM1A, KIF5B, ARPIN-AP3S2, ICA1L, CEP85L, TJP1, ZBTB10, MAP2K5, MTMR7, IFT74, NAXD, PHTF1, SLC8A3, SBDS, ACADM, PIK3R1, BIVM-ERCC5, PPA1, PNN, SLC4A7, SFMBT2, CHCHD6, CPEB2, SPAG1, ATP8B4, USP45, ASPHD1, NDRG3, FAM13B, WASHC3, NIN, SEC31A, RUFY2, BMPER, APAF1, RICTOR, GPATCH2, SEC24B, NTRK3, HMG20A, CSRNP2, SYNJ1, SCFD1, METTL25, DBT, MARCHF6, ADARB1, SATB2, FOXK2, ACAT1, ANKRD42, LETMD1, CHST15, INSR, B4GALT5, PHIP, EXOC2, BAZ2B, PI4KA, PIK3C2A, DENND4A, PSMD14, FBXL4, VTI1A, TTC39C, TMEM135, AKAP11, ELF2, WAPL, ZNF451, ATXN2, GLS2, RBBP8, PHLPP1, CNTN1, ZNF292, RIC3, WDR47, ZZEF1, SHQ1, HDAC5, CSRNP3, ZFR, CRBN, SPPL3, PPFIBP2, AKAP10, QTMAN, PSMB1, SH3KBP1, ASH1L, TENT2, ZMYND8, TSN, KMT2C, SETD2, UBR1, CPSF6, NIPSNAP2, FYN, MDN1, UGP2, RHOBTB3, FBXW7, KRABD5, CWF19L2, DENND5B, CCSER2, TTC1, ZDHHC21, FBXO7, UNC79, RIMBP2, SDF4, TRABD2A, SRBD1, APP, ABHD2, KPNA5, CEP135, PHLPP2, L2HGDH, PPP2R2A, PMS2, NR3C2, QSER1, TMEM260, PEX6, TUBGCP3, PTPRD, PDE7A, BLTP1, ZNF346, LMBRD1, MBTPS2, JMJD1C, SHC3, TBCK, MTUS1, TRIM37, HSPA4, NOL10, DCLK1, PTGES3, KLHL3, IFT46, MED6, STK40, C3, KIAA1328, ABCB7, ECPAS, CGNL1, CARMIL1, MYO9A, PIK3CB, GOLGA5, CRKL, NFATC3, GABRB3, DMXL2, AKT3, AKAP12, UBE3A, KIF2A, SESTD1, CRB1, ATP9A, CCDC9, RNF138, COA1, TSPAN15, FBXW4, DNAJC6, AACS, FMN1, NDUFB2, AMBRA1, TTL, FNDC3A, LZIC, ACBD6, MAN1A2, NCOA1, FPGT-TNNI3K, FCHO1, PRKCZ, ATF6, AP5M1, PCDH7, ARID2, DNAJC13, TLE4, GIN1, ADGRB3, GOLGA1, EEF2K, ALMS1, SKIL, PRKCE, ENGASE, ZSCAN26, UGGT2, CEP95, ATRNL1, PLCB1, TTLL11, MAP7, EXOC6, SPOCK3, KANSL1, AKAP9, RASAL2, VPS13B, FAM216A, GRAMD4, DDHD1, KPNB1, ZNF528, ELP3, ZNF74, GREB1L, HDAC11, TNFAIP8L2-SCNM1, GLRB, VRK1, MIER1, RAB3IP, PTK2, DCAF17, KCNN2, ZNF133, B4GALT6, FAT3, DPYD, ATXN7L1, METTL4, CCDC90B, NUP160, FAM169A, SMAD4, AHCTF1, RHOT1, DNASE2, AGGF1, RDX, XKR9, PALS1, NOL12, DOP1B, EFR3A, UBR5, ESYT2, ACP6, ITSN1, EPHX4, PPP5C, CDH20, BICRAL, SACS, TTC13, APBB2, RUFY3, CHD6, DNAJB12, NCEH1, PTPRM, CD163L1, NELL1, PEX3, DGKB, CACNA1A, SPPL2A, GLIS1, ATOSA, NCOA3, DGKE, TRIM33, NCOR2, LRP6, CLVS1, ZZZ3, STAG1, KATNIP, BCO2, MED24, AGK, CLEC16A, ASIC2, RBM33, BMPR2, TTC19, LDLRAD3, MCCC1, SWT1, ANK2, MPP1, ZC3H7A, AFG2A, ARB2A, KIF6, SND1, KIAA0825, ANKAR, MINDY3, LMNB1, EXOC6B, ZNF800, FGFR2, DENND1A, DCLK2, ZRANB3, GFM2, POLN, SUCLG2, DZIP3, SEC62, ZMYND11, SCAP, UTRN, DYNC1LI1, FANCB, DEK, EPHA3, SPECC1L, SNX11, ALDH3A2, PHACTR1, TEX2, BDP1, FBXL5, CDH9, ZC3H13, STXBP4, DZANK1, CADPS, RPS6KB1, DNM1L, TBC1D32, KLHDC10, LOC127814297, LDB2, FCHSD2, MTRF1, NSD3, PLXNA2, TRIM9, SPECC1, BARD1, FSIP1, HERC5, MYT1L, AUTS2, ST3GAL6, DLG5, TNRC6B, KIDINS220, TIMMDC1, PLPPR5, TIAM1, POLR3A, ACTR3C, TRMT11, ASCC2, UBE2V2, ARHGAP12, ZNF277, CNOT2, HIBADH, UBE4B, AGTPBP1, LARP1, DNM3, KLHL7, TAX1BP1, MNT, EDIL3, RANBP17, ATAD2B, PDIA3, MAPK1, BBS9, ARHGAP17, MSRA, DGKH, CLK1, CDON, GOLGA4, SLC39A8, ATF7IP, GPBP1L1, TTC27, RBM39, ICE2, TMEM132D, TSGA10, MAP4K3, DCUN1D4, LRRK2, USP25, WHAMM, MARK4, TNIK, MTHFD1, DOCK1, RABGGTA, POGZ, MAD1L1, METTL6, MTA3, SLC45A4, PHLDB2, CLPX, TRRAP, GUCY1A1, JPH1, ERC2, METTL8, INTS6L, SLC30A7, ABL2, SORT1, SPATA7, PLCH1, VMP1, SCYL2, SPIRE1, CCZ1B, KIAA1217, RILPL1, SPG21, HIPK2, ANP32B, AKAP13, EIF2AK4, UPF2, LMTK2, CACHD1, DPY19L1, PMS1, EMC2, PRKCB, MAP2K4, AKAP6, CCDC126, STRBP, GUSB, MTMR12, SLAIN2, HPRT1, DPP6, KAT2B, DPYSL5, DNAI4, ABI1, MAPK6, MTMR3, VEZT, SENP6, CTDSPL2, UNC13B, DNAAF11, FAF1, PIKFYVE, MYRIP, AKAP7, MPP7, EEFSEC, AP1G1, RNF169, CUX1, CCDC6, FNBP1, ANKH, PPP3CC, GRHPR, PSME4, TANK, OAT, SUPT16H, DIP2C, TSNAX, ASXL1, CSPP1, GTPBP10, PAPSS1, HERPUD2, SELENOI, CNTRL, PITPNM2, ASXL3, TADA2A, VPS54, DLGAP1, ACSL3, FER, VWA3A, TCAIM, INVS, ANKRD12, NEO1, NDC1, KIF13B, CANX, CLASP2, TTBK2, GGA3, SEPTIN7, ZFYVE16, CTCF, NT5DC3, SCN8A, DNMT1, DDHD2, KREMEN1, ZCWPW2, KCNH5, NEURL1, BTBD9, KMT2A, GNAI2, BIRC6, UBE2R2, STX6, FAM135A, FGD6, COP1, STX17, PREX1, CCNY, CLNS1A, MAP3K1, YWHAQ, EFCAB6, PHKG1, ACAP2, ERCC4, SLC4A10, ITGB3BP, FRY, SERINC3, REV1, RFX4, PARP2, L3MBTL4, LCLAT1, ACER2, SLC5A11, RALGPS1, BRWD3, NTRK2, ZHX3, DNAJC16, PUM2, ETNPPL, CCAR1, DLG2, CCDC91, TERF2, DOCK7, SLC25A24, CEP83, NBEA, ZMYM5, RPS6KC1, NFIB, SAFB2, CUL5, MAGI2, ATP10B, SEMA3C, HECTD4, OMA1, POC1B, FXR1, RBM5, CRPPA, VWA8, URI1, MPDZ, STXBP3, MSANTD3-TMEFF1, SLC16A10, BABAM1, STAM2, FAM193A, NCOR1, GNB1, THRB, FOXJ3, TASOR, MLIP, BRD10, ARID1B, EML5, STXBP5, ACIN1, NMNAT1, PDIA4, RAD51B, ME2, SPAG9, TGS1, SHPRH, TBCEL, SMC1A, IQGAP1, MED1, FAM185A, RABGAP1L, SENP1, COL4A5, SOCS7, PRMT3, RSF1, SCAPER, DHDDS, STOX2, GAB1, KHDRBS2, GSE1, PPP4R3A, DISC1, HACE1, NUDT2, PTPDC1, CMPK1, ZBTB40, MYCBP2, GDAP1, OSBPL1A, POLD3, PDHX, SEC24A, RAB23, RPS6KA5, TMEM165, GPLD1, NTNG1, RNF111, ZNF207, OXCT1, SQLE, COX5A, TCF4, NRIP1, GLCCI1, IFT80, CATSPERE, GOLM1, TPP2, AMD1, PDS5A, TNPO3, METTL3, CPSF2, LCOR, KCTD3, DENND4C, YPEL2, RBM23, DYNC1H1, ADGRL3, MNAT1, PRRC2B, GLCE, PRRC2C, COG2, NDUFA10, FNIP1, PTCD3, BTBD10, PRKCA, ETNK1, ANKRA2, PDE1C, CHD9, PTPN13, RARS1, ELAPOR2, MRPS35, BPTF, TBC1D5, GRIK2, SATB1, RTN3, ZNF208, PAK5, RANBP9, GALK2, ORC2, TMEM116, TMEM178A, SETD3, LUC7L3, ADD3, PARG, TRPC1, CADM1, CDC14B, USP34, TUT4, CHD1L, DOP1A, ZBTB49, SGMS1, NCBP3, MAPDA, ABAT, KHDRBS3, RASGRF2, CCSER1, PRDM5, DNAJC11, FAM120B, FAM193B, ATP8A1, DENND1B, FGGY, PITRM1, ZNF680, TBCD, B3GLCT, ZGRF1, GCLM, GET1, RAB5A, PARD3, TMEM232, RBM34, NECTIN3, UROS, DNTTIP2, MAN2A1, CIZ1, SNX27, SNTG2, NAPEPLD, PARN, TLK1, PRMT2, MVB12B, POLL, KHDRBS1, ATP5F1A, IPO11, KIAA0319L, PDE4B, CREBBP, SREBF2, TET1, ALS2, TENM3, IDE, NARS2, LIN54, DLAT, UBR3, CCT3, DNAJC3, KANK1, TRA2B, ATP2C1, XPO7, ZFAND6, ZDHHC20, ZNF608, HP1BP3, NUP54, VPS8, RNF13, SSBP2, SAFB, CEP70, DST, TMEM181, MED13, ITGB8, GOLGB1, MFSD8, PTPN12, MTCL1, PKD2, UBA2, SNX7, TM9SF2, GAS2, SPAST, MRPL47, MIPOL1, PHF20, HAT1, TMEM59, FUT8, AATF, MAPKAP1, XRN2, DDX21, SMURF2, FGD1, TANGO6, AFF4, TRUB2, FAM228B, KLHL8, LPAR1, COBL, LPGAT1, ARMH3, REPS2, CALCOCO1, BBS7, RBM6, SH3D19, ATP6V0A1, ANO5, CAP2, CUL2, TLN2, LIMCH1, SLCO1A2, CUX2, MTM1, RNGTT, USP4, TRPM7, IAH1, OGG1, ICE1, PCDH11X, LRCH3, FIP1L1, HECW2, WRNIP1, OSBPL11, GRIP1, UCHL3, GOLM2, RASA1, JAK2, LRRTM4, RABGAP1, MAP3K5, MBOAT2, METAP2, BIVM, TXNDC16, CDC40, WDR1, NCAM2, NR3C1, PRKACB, SLC38A1, EPB41L4B, OTULIN, HEATR5B, CFAP210, CHSY1, ALG8, ZNF418, SSH2, MED12L, CNTN5, FAM171B, EFCAB11, ARFGEF2, NRDC, PANK3, RBBP6, SLCO5A1, PATL1, PIK3CA, CASK, GARNL3, TRIM35, AHI1, MYO16, NRCAM, TOP6BL, PTN, FBXO11, THOC2, TFDP2, ME3, STAU2, KALRN, DYM, SMYD3, ZNF148, DDX17, ARIH1, MPHOSPH9, KDM5A, CLIP2, HMBOX1, TRDMT1, RNF149, OGA, AXL, AP3B2, CDK13, NAA35, STAU1, GTF2F2, HMGXB4, TRIP12, PEX1, SPATS2L, RGS22, CTBP1, EPHB2, ZBTB11, UBN2, TMEM50A, ATP9B, NBAS, ROCK1, GABPB1, GRIN3A, STX12, KIAA0319, ABLIM1, SEC11A, UBAP2L, SPATA6, ANKRD7, HABP4, GALNT13, PRKAR2A, DNAH7, WNK1, APC, AMN1, GNAO1, BCAS3, BRWD1, DEPDC5, AFF1, FRS2, ATAD2, ADGRV1, CSMD1, TSG101, TYRO3, FBXL3, SYNE1, MKLN1, MCF2L2, TTC28, GSK3B, FANCM, PKN2, SLC39A10, DLC1, MYSM1, UBE2Q2, MTREX, DPP8, ASH2L, KCNMA1, TXNRD3, PPP2CA, CEPT1, CABYR, SNX1, CWC22, PTPRN2, MED13L, IPO9, BACH1, LRBA, KIF3A, PUM1, RMDN3, WDR41, NLGN4X, ARHGAP32, TTC23, RMC1, DYNC2H1, CCDC7, USP8, SCLT1, ATP2B1, SETDB2, LNPK, ZNF280D, DNAH6, KIF1B, SCAF8, C2CD3, XPO4, SLC12A2, PHF21A, OSBPL2, FTO, PRKAR1B, OXSR1, KIAA1549L, STT3B, PICALM, XPNPEP3, PCSK5, GTF2I, CAMK4, ANK3, RIMS3, XPR1, DRC1, ZNF652, DHX34, SNX14, IQCK, ANAPC2, PDZD2, KDM4C, IRAG2, RNF220, ORC5, CABCOCO1, DCAF10, HECW1, UBXN2A, NAP1L4, CSTF3, SLC4A4, ILKAP, BBX, GPBP1, PRUNE2, ANKRD17, TBC1D12, EML6, NCKAP1, SEPTIN11, CCDC102B, SUV39H2, ARCN1, EPB41L5, WDR20, EML1, C2orf42, ZYG11B, UBQLN1, BCL2L13, CSNK1G3, UIMC1, NUP133, MIB1, FARSA, SLX4IP, KMT5B, CCDC88A, EMSY, ST6GAL2, XPO1, PPP1R13B, ABCA3, SEL1L3, LUZP2, TRNT1, FHIP2A, SPG11, MAP3K4, ARID1A, BEND6, TTLL7, SLC38A9, POLB, NRXN2, MARK1, LCMT1, WDPCP, MALT1, TRAF5, KIZ, PIK3R3, DLG1, CHD1, ZNF483, MANBA, CLIP4, OPCML, PHF20L1, HMGCLL1, SIPA1L1, ASPH, SMAD2, UTP18, EIF4G3, RDH11, ACAD11, TUSC3, RABEP1, FOXP1, ATP5PD, RUNX1T1, SCAF11, CNOT11, RNF19A, MTUS2, NAB1, CNKSR2, WDR17, INTS8, EP300, SH3GLB1, SNX25, PRRG1, CADPS2, CDC42BPA, SMAD5, CFAP54, SLC9A9, MIGA1, CEP192, PTPRA, ZNF512, PTGR1, LATS1, TMEM132C, EVI5, DOCK4, LTN1, UBAP2, RPS6KA6, ZNF236, BCL11B, VAPB, WWP1, CCNG1, LPIN1, NFU1, OTUD4, ETV5, PRIMPOL, PDIA5, PAK1, ATM, TRPM3, USP24, CDK7, CSDE1, ZNF827, MYO5A, CEP85, MRS2, CELF1, PRDM2, NEBL, ERBIN, NDFIP2, RFC1, ZNF638, RALGAPA1, PRDM4, HNRNPC, TCF12, MSH6, SLC2A13, DCAF6, TEAD1, RPAP2, GRB14, SANBR, KCNH7, PTPN4, SLTM, CACNA2D1, FMNL2, KCNIP4, MLH3, PAIP1, GRK4, ARHGEF28, GABRA4, BRAF, NPAS3, PKNOX2, MTCL2, ZNF561, RMDN2, CASP8AP2, TTC7B, TCF20, ZCCHC2, PDE8A, KLHL2, ARFGEF3, ANKRD46, SFMBT1, JAZF1, EZH1, SYPL1, ADCY9, DROSHA, TRIM2, CACUL1, ANKHD1, MSH3, PIBF1, NDST3, TM7SF3, AEBP2, ATP1B3, TMOD2, NUP35, TAF2, ADD1, SOX5, ROCK2, CCT6B, CNOT6, YME1L1, KTN1, EDC3, MCTP1, HEATR5A, TNKS2, FMN2, PDE7B, CSNK1G1, CDK17, DNAAF9, PARD3B, VCAN, UGGT1, ZNF609, PPP1R12B, FBXL13, AKTIP, CEP128, USP31, SGCD, CDC42BPB, TRPS1, NPEPPS, PSEN1, ABCA5, YEATS2, PIAS1, ASCC3, MRE11, ZMYM4, KANSL1L, STAM, PSMA4, DPP10, ATXN10, TOP1, CD99L2, SRPK2, SLC25A36, GFPT1, PRELID2, AP3B1, TARBP1, UNC80, BMPR1B, CTNNA2, PPIL4, NASP, DCAF5, MAML2, LARP4, ARHGEF26, USP33, MFF, RIMS1, UQCC1, ADAMTS19, PRPSAP1, NAA16, FCHO2, PI4KB, TPST1, SEC63, MGAT5, KAT6B, CBFB, LYST, CCDC3, CCNB1, ITCH, SMAP2, GPSM2, SLC17A5, ERI3, GLB1, BCAR3, UBAC2, CEP295, KITLG, PAK2, NIPBL, TMEM62, AMY2B, LRRC4C, TGIF2-RAB5IF, ADAM22, WDR7, TM9SF3, IARS1, SIPA1L2, COMMD1, DNAI7, PCNX2, MIOS, CUL3, TBCE, GPR155, PIAS2, TAOK1, SP100, APPL1, SYT16, XRN1, TXLNG, USP54, SGIP1, HSPA12A, RALB, VPS53, BNIP2, SAXO6, PPP1R12A, SNX13, FBXO38, APLF, CAMSAP1, SOS2, CRYL1, VTA1, CLOCK, MTHFD2L, MEF2A, ANKRD36C, PKN1, DYNC2LI1, AK5, PPP2R2D, COPA, POPDC3, PPFIA1, SCAI, VPS35L, STXBP6, ZKSCAN1, COL21A1, TMEM87A, ICA1, SH2B3, MAST4, LPXN, MAGI1, CSE1L, RALBP1, AGAP1, ZBTB44, BIRC2, PPME1, ELAVL2, TIAL1, PPIL6, CARNMT1, MAPK9, GLS, SBF2, FAM114A2, INTU, RSRC1, SV2B, ANKRD26, PER3, MIA2, CACNA1C, MYH10, MOBP, MFN2, NCAM1, USP48, RNF34, BAZ1B, MBTD1, TANC2, ST18, KLHL24, PCYOX1, LUC7L2, GNPTAB, RERE, CPD, NMT1, PLEKHA1, TMTC3, ARHGAP26, NEK1, RAPGEF5, MAP4K5, EHBP1, TMEM128, ASAP1, HTT, DAP3, UQCRC2, WASHC4, AQR, FAM117B, ZNF430, HAGH, SPEN, ZNF462, NF1, RAB3GAP1, MAP4, OGDH, PAFAH1B2, CCDC18, GNAQ, SYNE2, NPM1, NT5C3A, LETM2, RO60, TARS3, POLI, HOMER1, CEP350, REXO4, PROX1, VIRMA, CAMSAP2, DBP, NAV2, CCDC66, TACC1, NF2, RNF10, PHF12, SMG1, RSL1D1, SOBP, MTNAP1, ARHGAP44, SHKBP1, MAP3K13, DGKD, PPP6R2, RNF38, KCNT2, MPHOSPH8, AKT2, GGNBP2, UBE2K, MITD1, STAMBPL1, CACTIN, CYP2J2, KIF16B, RBL1, ATRX, GUCY1B1, ATG16L1, ARL3, MDGA2, VPS50, DNAJC2, ARL13B, IFTAP, ZNF493, ARHGEF12, UBR2, TDRD3, SGPL1, STRN3, ST7L, PTBP3, WNK3, DNAJC5, MCU, ANO10, ZNF3, NAPB, LRRC8B, ZNG1B, RYK, CREBRF, PEDS1-UBE2V1, PHKB, BTBD8, CYP2U1, ZBTB46, ARAP2, PLPPR4, RYR3, SAMD4A, FBXL17, TLCD4, SLC25A26, ZMYM2, SDCCAG8, RIMS2, EZH2, CORO1C, GLT8D2, NEK4, FKBP8, RGS7, TBC1D1, EXTL3, CRIM1, PSMD1, FARP2, OTUD7B, CAPRIN1, CDC27, RECK, RNF216, PIGN, IPO7, AAGAB, CDC73, NUDC, PAFAH1B1, GABRB2, MAP3K21, NELL2, ATP13A3, RAPGEF2, RANBP2, SERGEF, GIGYF2, GNB4, NSD2, HERC2, HECTD1, HNRNPM, NRF1, ROBO2, NEMF, PLD1, NLN, ACVR2A, RYR2, SPHKAP, FRMD4A, SSX2IP, PLEKHH2, GAPVD1, BCLAF3, SHTN1, ZDBF2, PPP6R3, ATXN1, VPS37A, YTHDC2, EPB41L2, DNA2, PTPRT, DMD, SLC29A4, SPAG16, EXT2, NRXN1, ZBTB35, CATSPERT, LRRC49, NPHP1, APPBP2, NUP205, HUWE1, CPLANE1, PHAX, LARP1B, PSMA7, AK9, ERCC6L2, ATP5F1C, CWC27, ZNF532, BLTP3B, IFNAR1, AGPAT4, VRK2, DHX29, SF3B3, GDI2, CBFA2T2, GABRG3, CDYL2, GON4L, RASA2, CACNA2D3, MTSS1, CNOT1, CDK8, CABLES1, ATG5, TTLL5, KATNAL1, ZFX, TCEANC, ITPR2, HDGFL3, ITSN2, VAPA, CDYL, ZNF484, QKI, SH3GL3, USP14, ZSWIM5, SUZ12, PLCE1, SLC43A1, GRB10, ARHGAP21, GSPT1, TTC3, ANKIB1, TOGARAM1, GABRB1, CDKAL1, CTSS, PCM1, ADNP, ZC3HC1, ZNF766, MAST1, CAMK2G, NHLRC2, NCOA2, CLIP1, UXS1, CDH18, PACRGL, PREX2, MEGF10, PGAP1, NUCB1, YY1AP1, DCAF7, KCNJ6, ITFG1, SENP2, CSGALNACT2, ARFGEF1, GRM8, PRMT9, ROBO1, ZSWIM6, TMEM144, RC3H2, HYCC1, PTPRO, PPHLN1, TNFRSF21, GINM1, RUSC2, WAC, MGA, LONP2, KCNH8, PCNX1, SHOC2, MSANTD3, RBM26, MYO1E, TATDN3, PPP2R5C, PPP2R2B, PHACTR3, ATE1, SLAIN1, RAD54B, BTBD7, VAMP3, RIOK1, PAN3, SLC8A1, PLEKHA5, DGKI, KIAA2012, CLASP1, DRC8, PAIP2, ORC4, RHBDD1, ANKS1B, SCMH1, C10orf90
